Paper: PMC13753684
Source: Rummagene, which extracts columns of genes from supplementary tables. Genes are given as human symbols even where the study used another organism, and not in the table's order.

Column: ALL-81-3864-s003.xlsx-Ab_flow_cytometry-Unnamed_1
Genes (28): CCR10, CCR4, CCR5, CCR6, CCR7, CCR9, CD14, CD27, CD4, CD40LG, CD69, CD86, CXCR3, CXCR4, CXCR5, CXCR6, FOXP3, IL10, IL17A, IL2, IL22, IL4, ITGB1, ITGB7, KLRB1, LEF1, SELL, SELPLG
